Paper: PMC6410659
Source: Rummagene, which extracts columns of genes from supplementary tables. Genes are given as human symbols even where the study used another organism, and not in the table's order.

Column: fimmu-10-00160.nxml--Protein_name
Caption: 13 main categories, while downregulated pathways were categorized into 2 (Figures 2–6 and Tables 2–**4**)  List of downregulated pathways in RBCs from RBIV-infected rock breamNUP98NUP93STAT1KPNA3IRF3TRIM25FLNBNUP35CRKDSPFGAFGGAPOA1FGBITGA4
Genes (15): APOA1, CRK, DSP, FGA, FGB, FGG, FLNB, IRF3, ITGA4, KPNA3, NUP35, NUP93, NUP98, STAT1, TRIM25

Column: Table_1.XLSX-577_PROTEINS-Protein_Name_Human_Orthologue
Caption: pathway validation from proteomic analysis. Bars indicate log2FC value. FDR values are indicated in **Supplementary Table S1**  Click here for additional data file
Genes (568): AASDHPPT, ABCB1, ABCC12, ABHD14B, ACAD11, ACADM, ACP1, ACP2, ACP6, ACTB, ACTL6A, ACTR1A, ADA, ADAM12, ADD1, ADD2, ADD3, ADH5, ADK, AEBP1, AFG2A, AKAP9, ALAD, ALDH2, ALDH4A1, ALDH9A1, ALDOA, ALOXE3, ALYREF, ANKRD13A, ANKS1B, ANP32E, ANXA4, ANXA5, ANXA6, AP1B1, APOA1, APOA4, APOE, APOLD1, ARF4, ARG2, ARL2, ARL6IP5, ARL8B, ARSJ, ASTN2, ATAD2, ATG7, ATP1A1, ATP5F1A, ATP5F1D, ATP5PF, ATP6V1E1, ATP6V1G2, BANF1, BCAS2, BCL3, BLTP3A, BLTP3B, BMAL1, BOLA2, BRK1, BTF3, CA2, CAB39, CALR, CAMSAP1, CAMSAP2, CANX, CAPG, CAPN1, CAPZA1, CASP1, CASP6, CASP7, CASP9, CAST, CCDC124, CCDC43, CCDC6, CCDC85B, CCDC9, CCT3, CCT5, CDC37, CDC42, CELF2, CEP68, CEP85L, CFAP36, CFAP91, CFL2, CFTR, CHMP1A, CHMP2B, CHMP4C, CHRAC1, CIAO1, CIAPIN1, CLIC1, CLIC2, CLPP, CMPK2, CNBP, COASY, COL1A1, COMTD1, COPS3, COPS4, COPS7A, COTL1, COX5A, COX6C, CPNE2, CRK, CRYZ, CSNK2A2, CUTA, CYP19A1, D2HGDH, DCAF1, DCXR, DDX19B, DDX39B, DDX5, DGAT1, DHPS, DHRS7B, DNAAF1, DNAH11, DNAH17, DNM2, DNPH1, DNTTIP2, DPH7, DPM1, DPP4, DSP, DUSP23, DUSP4, DYNLL2, EFEMP2, EFHD2, EFNB1, EFNB2, EIF2B2, EIF2B3, EIF3F, EIF3I, EIF3J, EIF3L, EIF5B, EIF6, ENO1, ENO3, ENSA, ENTPD1, EPB41L3, EPHA7, EPRS1, EPS15, EPX, ERH, ERLIN2, ESYT1, EXOC5, EXTL2, FADD, FAM13A, FAM3C, FARSA, FAS, FBP2, FCGBP, FERMT3, FGA, FGB, FGG, FKBP1A, FKBP1B, FKBP2, FLNB, FLOT2, FTH1, FUBP3, GABPA, GALK1, GANAB, GCA, GCLC, GDI2, GGA1, GGPS1, GIMAP2, GJA8, GJB3, GPR108, GPS1, GPX4, GRHL1, GSR, GSS, GSTM3, H1-0, H4C1, H6PD, HADHA, HCFC1, HELLS, HERC4, HERC6, HIBCH, HIPK2, HMBS, HMGB2, HNMT, HNRNPA1L2, HNRNPAB, HNRNPH1, HNRNPK, HNRNPR, HNRNPU, HNRNPUL1, HPRT1, HSP90AB1, HSPA1A, HSPA4, HSPA4L, HSPA8, HUWE1, IFIT1, IGFBP2, IL13RA1, IL16, IL6R, IMPA1, INKA1, IQGAP3, IRF2, IRF3, IRGC, ISYNA1, ITGA4, ITPR2, JAKMIP3, KARS1, KCNK5, KCNK9, KCTD12, KDM4A, KDM5A, KIAA1217, KIF1A, KIF5C, KIRREL1, KLC3, KNTC1, KPNA3, KRR1, KTN1, LANCL2, LAP3, LARS1, LENG1, LITAF, LPAR4, LRP1, LRRC40, LSM1, LSM3, LTA4H, MAMDC2, MAN2B1, MANBA, MAP2K2, MAP9, MAPRE3, MARF1, MAT2B, MB21D2, MBD1, MCAT, MCTS1, MCU, MDH1, MDH2, MGMT, MICAL2, MOB1A, MPC2, MPO, MPP7, MR1, MRI1, MRPS30, MT-CO1, MTDH, MTHFD2, MYH10, MYH11, MYH2, MYL4, MYL9, MYOM1, NACAD, NAP1L1, NAP1L4, NAPA, NATD1, NCAPD3, NCKAP5, NECAP2, NEFL, NEK4, NFYC, NGLY1, NIT2, NLRC3, NME1, NOSTRIN, NPEPL1, NPLOC4, NRF1, NSMAF, NT5DC1, NUBP1, NUCB2, NUP153, NUP35, NUP37, NUP93, NUP98, NUTF2, OAT, OXSR1, PA2G4, PABPC1, PABPN1, PACSIN1, PAK2, PALM, PANX2, PARK7, PARP16, PARP4, PBDC1, PBXIP1, PCNP, PCNT, PDCD10, PDE4D, PDLIM3, PDXK, PEX19, PFAS, PFDN4, PFN2, PGAM1, PGLS, PHB1, PHF2, PHGDH, PHOSPHO1, PIEZO1, PIM3, PKM, PLCL2, PLEC, PLS3, PMPCB, PMVK, PNP, PNPLA2, PNPO, PPAN, PPIA, PPIH, PPM1A, PPM1G, PPP1R13L, PPP1R1C, PRDM15, PRKAA1, PRKCSH, PRPF4, PRPS1, PRSS16, PRXL2B, PSAT1, PSMB3, PSMB4, PSMB6, PSMB7, PSMB9, PSMC4, PSMC6, PSMD11, PSMD2, PSMD5, PSMD8, PTPA, PYCR3, PYM1, RAB5C, RAB8A, RABEP1, RABGEF1, RAG1, RALGAPA2, RAN, RANGAP1, RARS1, RBBP5, RBFA, RBM20, RBM8A, RBP1, RBX1, RCAN1, RMDN1, RNF146, RNF151, ROCK2, RPAP3, RPLP2, RPN1, RPN2, RPP25, RPS21, RPS28, RRAD, RTP3, RTRAF, RUVBL1, SAE1, SARDH, SARNP, SBDS, SCARB2, SCN3A, SELENOO, SEPHS1, SEPTIN10, SERPINB1, SESN1, SF3A1, SF3A2, SF3A3, SF3B1, SFMBT1, SFPQ, SFSWAP, SGO1, SH3BGRL3, SH3GLB2, SH3RF2, SLC25A24, SLC2A9, SLC52A3, SLC5A3, SLC9A1, SMC1B, SNAP23, SNRNP40, SNRPA1, SNRPD1, SNRPF, SNRPG, SNRPN, SNX1, SNX12, SNX14, SNX6, SOD1, SPAG7, SPECC1L, SPEG, SPTAN1, SPTBN4, SRP72, SRSF11, ST13, STAP2, STAT1, STIP1, STK10, STX6, STXBP5, SVEP1, SYNCRIP, TAF6, TAP1, TAP2, TAPT1, TARS3, TCP1, TCP11L1, TDRKH, TGM2, THOP1, TIAL1, TIMCC, TJP3, TKT, TLN2, TMEM63A, TMOD4, TMPO, TNFRSF21, TP53INP2, TPI1, TPP2, TRAFD1, TRIM16, TRIM21, TRIM25, TRIM39, TRIM63, TRMT61A, TRNT1, TRPM6, TSN, TTC9, TTC9C, TTN, TUBA1C, TUBA3C, TVP23B, TWF1, TXN2, TXNDC12, TXNRD1, TXNRD3, UBA2, UBA6, UBE2D3, UBE2K, UBE2L3, UCHL3, UPF1, UROD, UROS, USH2A, USP14, USP3, USP47, USP5, USP53, USP9X, UVRAG, VDAC2, VPS28, VRK2, VWA5A, VWA5B1, WBP4, WDFY3, WDHD1, WDR1, WDR37, WDR44, XPA, YBX1, YWHAB, ZBED5, ZNFX1, ZPR1

Column: Table_1.XLSX-318_PROT_FDR_0_001_-1_5Log2F1_5-Protein_Name_Human_Orthologue
Caption: pathway validation from proteomic analysis. Bars indicate log2FC value. FDR values are indicated in **Supplementary Table S1**  Click here for additional data file
Genes (312): AASDHPPT, ABCB1, ACAD11, ACADM, ACP1, ACP6, ACTB, ACTL6A, ACTR1A, ADD2, ADD3, ADH5, ADK, AFG2A, ALDH4A1, ALDH9A1, ALOXE3, ALYREF, ANP32E, ANXA4, APOA1, APOA4, APOE, APOLD1, ARF4, ARG2, ARL2, ARL6IP5, ARL8B, ATAD2, ATG7, ATP5F1D, ATP5PF, ATP6V1E1, ATP6V1G2, BLTP3A, BMAL1, BRK1, CAB39, CAMSAP1, CANX, CAPN1, CASP1, CASP6, CASP9, CAST, CCDC124, CCDC85B, CCDC9, CCT3, CELF2, CEP85L, CFTR, CHMP1A, CIAO1, CIAPIN1, CLIC2, CLPP, CMPK2, CNBP, COASY, COMTD1, COPS3, COX5A, COX6C, CPNE2, CRK, CUTA, D2HGDH, DCAF1, DCXR, DDX19B, DHRS7B, DNAAF1, DNTTIP2, DPH7, DPP4, DSP, DUSP23, DUSP4, EFEMP2, EFHD2, EFNB1, EFNB2, EIF2B3, EIF3I, EIF3J, EIF5B, ENO1, ENSA, ENTPD1, EPHA7, EPRS1, EPX, ERH, ERLIN2, EXTL2, FAM3C, FARSA, FAS, FGA, FGB, FGG, FLNB, FTH1, FUBP3, GABPA, GALK1, GANAB, GCLC, GDI2, GGPS1, GIMAP2, GJA8, GPS1, GSS, GSTM3, HADHA, HELLS, HERC4, HIPK2, HMBS, HMGB2, HNMT, HNRNPH1, HPRT1, HSPA4L, HSPA8, HUWE1, IL13RA1, IL6R, IQGAP3, IRF2, IRF3, IRGC, ITGA4, JAKMIP3, KCNK5, KIAA1217, KIF1A, KNTC1, KPNA3, KTN1, LANCL2, LAP3, LARS1, LRP1, LRRC40, LSM3, LTA4H, MAMDC2, MANBA, MAP9, MAPRE3, MBD1, MCAT, MCTS1, MCU, MDH1, MGMT, MICAL2, MPC2, MPO, MPP7, MR1, MRI1, MT-CO1, MTDH, MYH11, MYH2, MYOM1, NACAD, NAP1L1, NAPA, NATD1, NCKAP5, NECAP2, NEFL, NEK4, NGLY1, NIT2, NME1, NPEPL1, NRF1, NT5DC1, NUBP1, NUP35, NUP93, NUP98, NUTF2, PABPC1, PACSIN1, PAK2, PBXIP1, PCNP, PDCD10, PDXK, PFN2, PGAM1, PHF2, PHGDH, PHOSPHO1, PIEZO1, PLCL2, PLEC, PMVK, PNPO, PPAN, PPIH, PPP1R13L, PRSS16, PRXL2B, PSAT1, PSMB3, PSMB4, PSMB6, PSMD11, PSMD5, PTPA, PYCR3, PYM1, RAB5C, RAB8A, RALGAPA2, RANGAP1, RBBP5, RBM20, RBM8A, RNF146, RNF151, RPN2, RPS21, RPS28, RTRAF, RUVBL1, SAE1, SARDH, SBDS, SCN3A, SELENOO, SF3A3, SFMBT1, SFPQ, SH3BGRL3, SH3RF2, SLC2A9, SLC52A3, SLC9A1, SMC1B, SNAP23, SNRPA1, SNRPD1, SNRPF, SNRPG, SNRPN, SNX1, SNX6, SOD1, ST13, STAT1, STK10, STX6, SYNCRIP, TAP2, TAPT1, TGM2, TIAL1, TIMCC, TLN2, TNFRSF21, TP53INP2, TPI1, TPP2, TRAFD1, TRIM16, TRIM25, TRMT61A, TRNT1, TRPM6, TSN, TTC9, TTC9C, TTN, TUBA1C, TUBA3C, TVP23B, TWF1, TXNDC12, TXNRD1, TXNRD3, UBA6, UBE2L3, UCHL3, UROD, UROS, USH2A, USP47, USP5, USP53, USP9X, VDAC2, VPS28, WDFY3, WDHD1, WDR1, WDR37, WDR44, XPA, YBX1, YWHAB, ZNFX1, ZPR1
